Source: Rummagene, which extracts columns of genes from supplementary tables. Genes are given as human symbols even where the study used another organism, and not in the table's order.

Genes (11): EIF4ENIF1 HLA-DRB5 WDR27 DDX51 AGAP1 LRRC58 HYI ZNF285 PRR14L HORMAD2 LAPTM5
Column: MGG3-12-e2402-s001.pdf-2-Unnamed_1

Genes (9): PNCK SATL1 WDR97 TJP1 BLOC1S3 CRTC3 GPRASP2 CDCP2 TTLL12
Column: MGG3-12-e2402-s001.pdf-3-Unnamed_2

Paper: PMC10891434
